Paper: PMC12089909
Gene lists read by software from the paper's tables and supplementary files (Rummagene). Names were converted to human gene symbols, whatever the organism studied; row order is not kept.

Column: CHEM-31-e202500913-s001.pdf-1-Unnamed_0
Genes (6): C2, C3, BBS9, C7, C4A, C5

Column: CHEM-31-e202500913-s001.pdf-1-Unnamed_1; CHEM-31-e202500913-s001.pdf-10-Unnamed_4
Genes (6): C3, C5, C4A, C7, C6, C2

Column: CHEM-31-e202500913-s001.pdf-4-Unnamed_6
Genes (5): C6, POLR3G, POLR3F, CNOT11, C7

Column: CHEM-31-e202500913-s001.pdf-5-C32
Genes (11): C3, POLR3F, TBL1XR1, C2, CDK5RAP1, C4A, BBS9, MIEN1, CNOT11, CD82, POLR3H

Column: CHEM-31-e202500913-s001.pdf-9-C1
Genes (5): C4A, POLR3H, C7, BBS9, C2

Column: CHEM-31-e202500913-s001.pdf-9-O1
Genes (5): C2, POLR3H, C6, C3, C4A

Column: CHEM-31-e202500913-s001.pdf-17-Unnamed_4
Genes (5): C7, BBS9, C5, C4A, C9

Column: CHEM-31-e202500913-s001.pdf-18-C2
Genes (5): C5, C4A, C6, C2, C3

Column: CHEM-31-e202500913-s001.pdf-18-C1
Genes (5): C7, C2, C6, BBS9, C4A
